Paper: PMC11738662
Source: Rummagene, which extracts columns of genes from supplementary tables. Genes are given as human symbols even where the study used another organism, and not in the table's order.

Column: NIHMS2040923-supplement-MMC1.pdf-0-EP400
Genes (12): ACTL6A, ARID1A, DMAP1, DPF2, EZH2, SMARCA4, SMARCB1, SMARCC1, SMARCC2, SMARCE1, SUZ12, YY1

Column: NIHMS2040923-supplement-MMC1.pdf-7-SMARCC2
Genes (12): ACTL6A, ARID1A, DMAP1, DPF2, EP400, EZH2, SMARCA4, SMARCB1, SMARCC1, SMARCE1, SUZ12, YY1

Column: NIHMS2040923-supplement-MMC1.pdf-7-Unnamed_1; NIHMS2040923-supplement-MMC4.xlsx-genes-guide_target; NIHMS2040923-supplement-MMC4.xlsx-peaks-guide_target; NIHMS2040923-supplement-MMC2.xlsx-Sheet1-target_gene; NIHMS2040923-supplement-MMC6.xlsx-perturbation_weights-Unnamed_0
Genes (13): ACTL6A, ARID1A, DMAP1, DPF2, EP400, EZH2, SMARCA4, SMARCB1, SMARCC1, SMARCC2, SMARCE1, SUZ12, YY1

Column: NIHMS2040923-supplement-MMC1.pdf-8-EP400
Genes (13): ACTL6A, ARID1A, DMAP1, DPF2, EZH2, PBX3, SMARCA4, SMARCB1, SMARCC1, SMARCC2, SMARCE1, SUZ12, YY1

Column: NIHMS2040923-supplement-MMC1.pdf-8-SMARCE1
Genes (13): ACTL6A, ARHGAP18, ARID1A, DMAP1, DPF2, EP400, EZH2, SMARCA4, SMARCB1, SMARCC1, SMARCC2, SUZ12, YY1

Column: NIHMS2040923-supplement-MMC6.xlsx-feature_weights-feature_peak_associated
Genes (2003): ABCA12, ABCA4, ABCA7, ABCC1, ABCC10, ABCC2, ABCC4, ABI2, ABI3BP, ABL2, ABLIM1, ABLIM3, ABR, ABTB3, ACACA, ACADM, ACADSB, ACAP2, ACBD6, ACOX2, ACOXL, ACP4, ACP6, ACRBP, ACSL4, ACSS2, ACTA2, ACTB, ACTG1, ACTN4, ACTR8, ADAM10, ADAM12, ADAM17, ADAM19, ADAM32, ADAMTS1, ADAMTS12, ADAMTS14, ADAMTS17, ADAMTS6, ADAMTSL1, ADAMTSL3, ADAT2, ADGRA1, ADGRB3, ADGRL2, ADGRL4, ADGRV1, ADK, ADORA2B, ADPGK, ADRB2, ADTRP, AFF1, AGAP2, AGMO, AGRN, AGTR1, AHI1, AHR, AIG1, AK3, AK4, AK5, AKAP12, AKAP7, AKR1B15, AKT3, ALCAM, ALDH18A1, ALDH1A3, ALDH3B1, ALMS1, ALPI, ALPK2, AMZ1, ANGPTL4, ANK2, ANK3, ANKAR, ANKH, ANKRD11, ANKRD17, ANKRD28, ANKRD33B, ANKRD36, ANKRD46, ANKRD52, ANKRD55, ANKS1A, ANKS6, ANO6, ANOS1, ANTXR1, ANXA2, AOPEP, AOX1, AP1S1, AP3B1, AP5Z1, APBA2, APBB2, APLF, APOBEC3A, APOBEC3F, APOE, APOLD1, APOO, APP, AREL1, ARF4, ARHGAP10, ARHGAP18, ARHGAP19, ARHGAP23, ARHGAP25, ARHGAP26, ARHGAP31, ARHGAP8, ARHGEF15, ARHGEF28, ARHGEF3, ARHGEF37, ARHGEF7, ARID1B, ARID2, ARID3B, ARL15, ARL17B, ARMC9, ARMCX6, ARPC1A, ARPC5, ARPC5L, ARSB, ASAP1, ASAP2, ASB2, ASCC3, ASPH, ASTN2, ATAD2B, ATE1, ATF2, ATF4, ATF7, ATG2A, ATG5, ATM, ATP10A, ATP10D, ATP11B, ATP11C, ATP13A3, ATP1A2, ATP1B3, ATP2A2, ATP2B4, ATP2C1, ATP2C2, ATP5F1C, ATP6AP1, ATP8A2, ATP8B1, ATP8B4, ATR, AUTS2, AVIL, AXIN1, AXIN2, AXL, AZIN2, B3GALNT2, B3GALT6, B3GAT3, B4GALT5, BACE2, BACH1, BAIAP2L1, BAMBI, BAZ2A, BAZ2B, BBS9, BCAP29, BCAR3, BCR, BDH1, BEAN1, BEND6, BEX1, BEX3, BHLHE40, BHLHE41, BICC1, BICD1, BIRC6, BLNK, BLTP3A, BMP2K, BMP4, BMP6, BMPR1A, BMPR1B, BMX, BNC2, BRI3, BSCL2, BTBD7, BTG1, BTRC, BUB3, C10orf88, C10orf90, C1orf167, C5orf15, C5orf22, C5orf46, C7, C7orf25, CA12, CACHD1, CACNA1C, CACNA1D, CACNB2, CACNB3, CADM2, CALCOCO2, CALM2, CALU, CAMK1D, CAMK2D, CAMK4, CAMKMT, CAPN2, CAPN5, CAPRIN2, CAPS2, CARD11, CAST, CATSPERE, CAV1, CAV2, CAV3, CAVIN1, CBLB, CBR4, CBX4, CCAR1, CCBE1, CCDC146, CCDC186, CCDC190, CCDC192, CCDC195, CCDC197, CCDC77, CCDC80, CCDC85A, CCDC88B, CCDC91, CCDC93, CCL17, CCN2, CCNA1, CCND1, CCNYL1, CCPG1, CCSER2, CCT6A, CD109, CD163, CD22, CD247, CD300C, CD46, CD55, CD59, CD5L, CD63, CD69, CD70, CD81, CD82, CD9, CD99, CDCA7, CDH10, CDH13, CDH18, CDH2, CDH4, CDH6, CDHR2, CDK5RAP1, CDK5RAP2, CDK6, CDK7, CDKAL1, CDKL5, CDKN1B, CDKN2B, CDON, CDR2, CDRT4, CEBPB, CELF4, CELSR1, CEMIP, CEMIP2, CEP112, CEP170, CEP350, CEP85L, CERS6, CFAP20, CFAP299, CFAP70, CFH, CFL1, CGGBP1, CHD9, CHEK1, CHIC1, CHIC2, CHID1, CHKA, CHLSN, CHN1, CHP1, CHRNB3, CHST11, CHST6, CHSY3, CITED1, CITED2, CKAP4, CKLF, CLASP1, CLEC16A, CLEC6A, CLIC1, CLIC4, CLOCK, CLSTN2, CMC2, CMSS1, CMTM1, CNIH3, CNIH4, CNMD, CNN3, CNPY2, CNTLN, CNTNAP3, CNTNAP3B, COA3, COG5, COL11A1, COL12A1, COL13A1, COL1A1, COL25A1, COL4A1, COL4A2, COL4A4, COL4A5, COL5A2, COLGALT2, COMMD1, COP1, CORO2A, CPA4, CPB1, CPE, CPEB2, CPEB4, CPOX, CPS1, CPXM2, CREB3L1, CREB3L2, CREB5, CREG2, CRELD2, CRIM1, CRISP1, CRKL, CRTAC1, CRTC1, CSF2RB, CSGALNACT1, CSGALNACT2, CSMD3, CSNK1G1, CSRNP2, CSTL1, CTNNB1, CTNNBIP1, CTSA, CTSC, CTSD, CTSH, CTSL, CTTNBP2NL, CUBN, CUTA, CWC27, CYB561D2, CYB5B, CYCS, CYP1B1, CYP4F22, CYRIA, DAAM2, DAB1, DAGLA, DAGLB, DAPK1, DAPK2, DCAF8L2, DCBLD1, DCBLD2, DCDC2, DCHS1, DCLK1, DCLK2, DCUN1D1, DDR1, DDX10, DDX60L, DECR1, DECR2, DEFA1, DEK, DENND2A, DENND2B, DERL3, DGLUCY, DHCR24, DHCR7, DHRS3, DIAPH2, DIO2, DIP2C, DISP3, DKK1, DKK2, DLC1, DLG1, DMBT1, DNAAF9, DNAH7, DNAJB1, DNAJB12, DNAJC19, DNAJC6, DNER, DNHD1, DNMBP, DOCK10, DOCK3, DOCK5, DOP1A, DPAGT1, DPF1, DPH6, DPM1, DPP4, DPPA3, DPYSL3, DPYSL4, DRAM1, DRAP1, DRC3, DRGX, DSEL, DSG2, DST, DSTN, DTL, DTNA, DTX1, DTX2, DUSP10, DUSP4, DYM, DYNC2H1, DYSF, DZIP1L, E2F3, EBPL, ECH1, EDIL3, EDNRA, EEF1A1, EEFSEC, EFCAB5, EFCAB8, EFEMP1, EFEMP2, EFHC1, EFNA4, EFNA5, EFR3A, EGFLAM, EGFR, EGR1, EGR4, EHBP1, EHMT1, EID2, EIF1, EIF3A, EIF4B, EIF4G3, EIF5A2, ELAPOR1, ELF2, ELL2, ELN, ELOVL5, ELP4, ELP6, EMC3, EMILIN2, EMILIN3, EML4, EMP1, EMP2, EMP3, ENAH, ENKUR, ENOSF1, ENTREP2, EOGT, EP400, EPB41, EPB41L1, EPB41L3, EPG5, EPHA2, EPHA3, EPHA4, EPHA5, EPHX1, EPS8, ERBB4, ERBIN, ERC1, ERC2, ERCC6, ERGIC2, ERICH3, ERP29, ERRFI1, ETNK2, ETV6, EVI5, EVI5L, EVPLL, EXOC4, EXOC6B, EXOG, EXT1, EXTL2, EYA3, EZR, F2R, F3, FADS2, FAF1, FAM110C, FAM13A, FAM167A, FAM169A, FAM177A1, FAM216B, FANK1, FAR2, FARS2, FAS, FASLG, FAT1, FBN2, FBXL14, FBXL2, FBXL4, FBXO32, FBXW11, FBXW7, FCHSD2, FER, FGD4, FGF12, FGF19, FGFR1, FGFR2, FHIP2A, FHL1, FHL2, FHOD3, FIGNL1, FILIP1, FKBP10, FKBP7, FLRT2, FLT1, FMN1, FMN2, FMNL2, FN1, FNBP4, FNDC3A, FNDC3B, FNIP2, FOCAD, FOSB, FOSL1, FOXJ2, FOXO1, FOXP2, FOXP4, FOXRED2, FRA10AC1, FRAS1, FRMD4A, FRMD4B, FRMD5, FRMD6, FRY, FST, FTH1, FTL, FTO, FUCA2, FUT8, FYCO1, FZD2, FZD4, GAB1, GABRB1, GADD45A, GADD45B, GALNS, GALNT10, GALNT12, GALNT13, GALNT14, GALNT16, GALNT18, GALNT3, GALNT6, GALNT7, GARNL3, GATA3, GBE1, GBF1, GBGT1, GCLC, GCLM, GCNT1, GCNT3, GCOM1, GDAP2, GDF6, GET3, GFOD1, GFPT1, GFRA1, GGACT, GGT1, GINS1, GJA1, GLB1, GLCCI1, GLDN, GLG1, GLI2, GLI3, GLIS1, GLS, GLT8D2, GMDS, GNAO1, GNG12, GNGT1, GOLGA4, GOPC, GPATCH8, GPC1, GPC6, GPD2, GPR135, GPR150, GPR162, GPR37, GPRC5A, GPRC5C, GPT2, GPX4, GPX8, GRAMD1B, GRAMD2B, GRAP2, GRB10, GREM1, GRIA4, GRID1, GRID2, GRIK2, GRIN2A, GRK1, GRM4, GRPEL1, GSDMA, GSDMD, GSE1, GTF2I, GTF2IRD1, GULP1, GYS1, H1-10, H1-2, H2AC6, H4C8, HACD1, HCFC1R1, HCN4, HCRTR1, HDAC8, HDAC9, HECW2, HEXA, HEXB, HEYL, HHAT, HHIP, HIF1A, HIF3A, HIP1, HIVEP2, HIVEP3, HLA-B, HLA-C, HMBOX1, HMCN1, HMCN2, HMGA2, HMGCS1, HMOX1, HNRNPH1, HNRNPUL2, HOMER3, HORMAD2, HPS3, HPSE2, HS3ST1, HSD17B10, HSD3B2, HSP90AA1, HSP90B1, HSPA13, HSPA1B, HSPA5, HSPB1, HSPD1, HSPH1, HTR7, HYCC1, IARS1, IBTK, ICAM2, ID3, IDE, IER2, IER5L, IFI16, IFNA7, IFNGR2, IFT27, IGDCC4, IGF1R, IGFBP3, IGFBP5, IGFBP7, IGSF11, IGSF8, IKBIP, IL10, IL16, IL1RN, IL34, IL6, IMMP2L, INAFM1, INHBA, INHBE, INPP1, INPP4B, INPP5A, INPP5B, INSYN2A, INTU, INVS, IPO9, IQCJ-SCHIP1, IQCK, IQGAP1, ITGA10, ITGA11, ITGA2, ITGA3, ITGA4, ITGAV, ITGB1, ITGB5, ITGB8, ITIH1, ITM2C, ITSN1, IVNS1ABP, JADE1, JADE2, JAG1, JAM2, JARID2, JAZF1, JMJD1C, JOSD2, JUNB, JUP, KALRN, KANK1, KANSL1, KATNAL1, KATNIP, KAZN, KBTBD11, KCNAB2, KCND2, KCNH1, KCNH5, KCNMA1, KCNN1, KCNN4, KCNQ3, KCNQ4, KCNQ5, KCNT2, KCTD16, KDM4C, KHDC1, KHDRBS3, KIAA0930, KIAA1210, KIAA1217, KIAA1614, KIF1A, KIF21A, KIF26A, KITLG, KLF12, KLF2, KLF6, KLF7, KLF9, KLHDC10, KLHL29, KLHL32, KLHL4, KLK2, KMT2A, KMT2C, KMT2E, KNDC1, KRT18, KRT7, KRT8, KRT80, KRTAP5-11, KRTAP5-6, KSR1, L3HYPDH, LAMA4, LAMC1, LAPTM4A, LARP1, LARP1B, LARP4B, LARS1, LBH, LCA5, LCOR, LDB3, LDHA, LDHB, LDLRAD4, LEKR1, LEPR, LEPROT, LGMN, LHFPL6, LHX9, LIMA1, LIMCH1, LIMK2, LIMS1, LINS1, LMAN1, LMBRD2, LMF1, LMNA, LMO4, LONRF1, LOX, LOXL2, LPCAT3, LPIN1, LPP, LRAT, LRATD2, LRBA, LRFN1, LRMDA, LRP10, LRP11, LRP1B, LRPPRC, LRRC17, LRRC20, LRRC23, LRRC37A3, LRRC37B, LRRC49, LRRFIP1, LRRN2, LSAMP, LSM14A, LTBP1, LUC7L2, LUZP2, LYPLAL1, LYZL4, LZTFL1, M1AP, MACF1, MAD2L1, MAFG, MAGI1, MALL, MAMDC2, MAML2, MAML3, MAN2A1, MANF, MAP1B, MAP2K3, MAP2K6, MAP3K14, MAP4, MAPK1, MARCHF1, MARCHF6, MARCKS, MASP1, MAST4, MATN2, MBD5, MBNL1, MBNL2, MBOAT1, MBTD1, MCTP1, MDGA1, MDGA2, ME3, MECOM, MED13L, MEF2A, MEGF10, MEGF11, MEGF9, MEIS2, METAP1D, METTL25, METTL5, METTL8, MFAP5, MFSD1, MGAT5B, MGLL, MGST1, MGST2, MGST3, MICA, MICAL2, MICAL3, MINDY2, MITF, MKS1, MLEC, MLLT10, MME, MMP14, MMP2, MN1, MOGS, MOK, MPP4, MPP7, MRC2, MRNIP, MRPL35, MRPL54, MRPS22, MRTFA, MSI2, MSMO1, MSR1, MSRB3, MT1E, MT2A, MTA3, MTF1, MTHFD1L, MTMR10, MTMR7, MTUS1, MUSK, MVP, MXRA8, MYC, MYDGF, MYH11, MYH9, MYL9, MYLK, MYO19, MYO1B, MYO6, MYOF, MYRIP, MYT1, MYT1L, N4BP2L2, NAA25, NAA38, NAALADL2, NABP1, NACC2, NAPG, NAV1, NAV2, NAV3, NBAS, NBDY, NBEA, NBEAL1, NCAPG2, NCKAP1, NCKAP5, NCMAP, NCOA2, NCOA3, NCOR1, NCR2, NDC1, NDRG1, NDRG2, NDRG4, NDUFB9, NEB, NECAB2, NECTIN3, NEGR1, NEMF, NEO1, NEU1, NEUROD4, NF1, NF2, NFIA, NFILZ, NFKB1, NFS1, NFU1, NGF, NHERF1, NHLRC2, NHLRC3, NHS, NHSL1, NHSL3, NID2, NIN, NINJ2, NKAIN1, NKAIN2, NKIRAS2, NKTR, NLGN2, NMD3, NME3, NMT2, NOL12, NOL9, NOS1AP, NOTCH2, NOVA2, NOXA1, NPAS2, NPPC, NPR2, NPR3, NQO1, NR2F1, NR2F2, NR3C1, NR3C2, NR6A1, NREP, NRG1, NRG2, NRGN, NRIP1, NRP2, NRXN3, NT5C1B, NT5E, NTM, NTN4, NTNG1, NTRK3, NUBPL, NUCB1, NUCB2, NUDT9, NUGGC, NUMB, NUPR1, NXF3, NXN, NXPE3, OAT, OCIAD1, OCLN, ODF2, OGG1, OLA1, OPHN1, OPN3, OPN4, OR10V1, OR2AT4, OR9A2, ORAI1, OSBPL10, OSBPL2, OSBPL3, OSBPL8, OSBPL9, OSTC, OTOA, OXR1, P2RX5, P3H2, P3H3, P3H4, P4HA1, P4HA2, P4HB, P4HTM, PAAF1, PABPC1, PABPC3, PACS1, PAG1, PAK2, PAK3, PALLD, PALM2AKAP2, PAM, PAN3, PAPSS2, PARD3, PARD3B, PARD6G, PARP1, PARVA, PARVB, PAWR, PAX2, PAX5, PAX8, PBRM1, PBX3, PBX4, PCBD2, PCCA, PCDH10, PCDH7, PCDH9, PCED1B, PCNP, PCNX2, PCSK1N, PCSK6, PDE11A, PDE1C, PDE4B, PDE4D, PDE5A, PDE7B, PDIA3, PDIA4, PDIA5, PDIA6, PDLIM5, PDLIM7, PDZD2, PDZD7, PDZK1, PDZRN3, PELI2, PGAP1, PGAP3, PGAP6, PGM5, PHACTR2, PHACTR4, PHF14, PHF2, PHF21A, PHKB, PHLDB2, PHLPP1, PI4K2A, PIBF1, PIGT, PIK3C2G, PIK3C3, PIK3CG, PIK3R1, PIK3R3, PIM3, PIR, PITHD1, PITPNM2, PITPNM3, PITX2, PKIA, PKIB, PKM, PKN2, PKP2, PLA2R1, PLAGL1, PLAT, PLAU, PLAUR, PLCB1, PLCB4, PLCG1, PLCG2, PLCXD2, PLCZ1, PLEC, PLEKHA3, PLEKHA5, PLEKHA6, PLEKHG2, PLEKHG3, PLEKHH2, PLK2, PLOD2, PLOD3, PLP2, PLPP1, PLPP3, PLPP4, PLS3, PLTP, PLXNA2, PLXNA4, PLXNB2, PMEPA1, PMFBP1, PNLIPRP3, PNMA1, PNPLA2, PNPLA8, PODXL, POLR2L, POLR3B, POLR3D, POLR3K, POMGNT1, POMGNT2, PON2, PON3, PPCDC, PPFIA1, PPFIA2, PPFIA4, PPFIBP1, PPIA, PPIB, PPIP5K2, PPM1E, PPM1F, PPM1H, PPM1L, PPM1M, PPP1R12A, PPP1R14C, PPP1R16B, PPP1R3C, PPP1R9A, PPP2R2B, PPP2R5E, PPP3CA, PRAG1, PRDM2, PRDM5, PRDM6, PRDX1, PRELID2, PREP, PRH1, PRICKLE2, PRIM2, PRKACB, PRKAR1B, PRKCB, PRKCD, PRKCE, PRKCG, PRKCH, PRKCI, PRKDC, PRKG1, PRLR, PRMT2IP, PRMT8, PRPS1, PRR16, PRR5L, PRRX1, PRSS23, PRXL2A, PSAP, PSD3, PSG8, PSMB1, PSMD3, PSTPIP1, PTBP2, PTGR1, PTK2, PTN, PTPN14, PTPN3, PTPN9, PTPRB, PTPRE, PTPRK, PTPRM, PTPRR, PTPRU, PTTG1IP, PTX3, PUM2, PUM3, PXK, PYCARD, PYGB, QSOX1, R3HDM1, RAB11FIP5, RAB27B, RAB31, RAB3GAP2, RAB43, RAB6A, RAB7B, RAD51B, RALGAPA1, RALGAPA2, RAMP1, RAP1GAP, RAP1GAP2, RAPGEF1, RAPGEF5, RARB, RARS2, RASAL2, RASAL3, RASGEF1C, RBFOX2, RBFOX3, RBM19, RBM4B, RBMS1, RBMS3, RBPJ, RBPMS, RCN1, RCN2, RDH10, RDH13, RELN, RERE, RERGL, REV3L, RFC1, RFX3, RFX7, RGS7, RGS9, RHEB, RHOB, RHOBTB1, RHOBTB3, RHOC, RIGI, RIMS2, RIT1, RND3, RNF10, RNF141, RNF145, RNF157, RNF167, RNF180, RNF216, RNF41, ROBO1, ROPN1L, ROR1, RORA, RP1L1, RPAP2, RPL28, RPL37A, RPL38, RPL8, RPLP0, RPLP1, RPP30, RPS2, RPS20, RPS6KA2, RRAD, RRAS2, RRM1, RRP12, RSF1, RSPO2, RSPRY1, RSU1, RTKN2, RTN4, RTRAF, RUNX1, RUNX2, RUVBL1, RWDD2B, RXFP1, S100A10, S100A9, SAMD12, SAMD3, SAMHD1, SARNP, SATB2, SBF2, SBSPON, SCAMP1, SCAP, SCD, SCFD1, SCFD2, SCG5, SCGB1D4, SCMH1, SCN2A, SCN3A, SCN5A, SCN8A, SCN9A, SCNN1A, SDC2, SDC4, SDK1, SEC14L1, SEC14L2, SEC23A, SEC24B, SEC24D, SEC31A, SEC63, SELENOS, SEMA3B, SEMA3C, SEMA3E, SEMA5A, SEMA5B, SENP6, SENP7, SEPTIN11, SEPTIN7, SERINC2, SERINC5, SERPINB6, SERPINE1, SERPINE2, SERPINH1, SERTAD4, SETDB1, SETX, SFPQ, SFRP1, SFXN1, SFXN5, SGCB, SGCE, SGK1, SGK3, SGMS1, SH2B3, SH2D4A, SH2D4B, SH3BGRL3, SH3D19, SH3KBP1, SH3RF2, SH3RF3, SHANK2, SHC3, SHC4, SHISA7, SHISAL2A, SHLD2, SHPRH, SHQ1, SHROOM1, SHROOM3, SHTN1, SIAH3, SIGLEC6, SIGLEC9, SIK3, SIM2, SIPA1L1, SIX4, SKA1, SKA3, SLC11A2, SLC12A2, SLC12A8, SLC16A2, SLC16A4, SLC18A2, SLC18B1, SLC1A4, SLC20A1, SLC22A11, SLC25A12, SLC25A17, SLC25A24, SLC25A37, SLC25A39, SLC25A43, SLC26A2, SLC26A4, SLC26A9, SLC27A4, SLC29A4, SLC2A12, SLC2A14, SLC2A6, SLC30A10, SLC30A8, SLC35D4, SLC35F1, SLC35F2, SLC35F3, SLC37A2, SLC37A3, SLC38A1, SLC38A2, SLC38A4, SLC38A6, SLC39A1, SLC39A10, SLC39A11, SLC39A7, SLC3A2, SLC43A3, SLC44A1, SLC4A10, SLC4A2, SLC4A4, SLC4A7, SLC6A11, SLC6A8, SLC71A1, SLC7A11, SLC7A5, SLC8A1, SLC9A1, SLC9A7, SLC9A9, SLC9B2, SLC9D1, SLCO3A1, SLIT1, SLIT2, SMARCA1, SMARCA2, SMARCA4, SMARCB1, SMARCC1, SMCO4, SMIM14, SMIM24, SMIM3, SMIM35, SMO, SMPD3, SMPDL3A, SMURF2, SNAPC1, SNED1, SNTA1, SNTB1, SNX18, SNX24, SNX30, SNX8, SOAT1, SOD2, SORBS3, SORCS2, SORT1, SOX4, SOX5, SOX9, SP7, SPA17, SPAG4, SPAG9, SPARC, SPATA16, SPCS2, SPECC1, SPHKAP, SPIRE1, SPMAP2L, SPOCK1, SPP1, SPPL2B, SPPL3, SPRR2E, SPTB, SPTBN1, SQOR, SQSTM1, SREBF1, SREBF2, SRPX, SRSF11, SRSF6, SRSF8, SSBP2, SSPN, SSR1, SSR2, SSTR2, ST3GAL6, ST6GAL2, ST6GALNAC4, ST7L, ST8SIA1, STAC, STAG1, STAMBPL1, STARD13, STAT4, STAT5A, STAT6, STC2, STEAP1B, STK17A, STK17B, STK33, STK39, STRBP, STRIP2, STRN3, STT3A, STX3, STXBP1, SULF1, SULT1C4, SVIL, SWAP70, SYN3, SYNGR1, SYT1, SYT11, SYT12, SYT8, TAB2, TACC1, TAF1D, TAGLN, TAGLN2, TALDO1, TANC2, TAOK3, TAS1R2, TAS1R3, TASP1, TBC1D1, TBC1D19, TBC1D2, TBC1D32, TCAIM, TCERG1, TCF12, TCF23, TCF4, TCF7, TDRD5, TEC, TENM3, TENM4, TENT4A, TENT4B, TENT5A, TES, TESK2, TET1, TET2, TET3, TEX261, TFAP2A, TFEC, TFPI2, TG, TGFB1I1, TGFB2, TGM2, THBD, THBS1, THBS3, THOC2, THRB, THSD4, THSD7A, THYN1, TIAL1, TIAM1, TIMMDC1, TIMP1, TIMP3, TINCR, TKT, TLCD3B, TLE1, TLE4, TLK1, TLL2, TLR5, TLR6, TLX1, TM4SF1, TM6SF2, TM7SF3, TMCO2, TMED5, TMED9, TMEFF2, TMEM106B, TMEM117, TMEM123, TMEM129, TMEM156, TMEM165, TMEM167A, TMEM178B, TMEM183A, TMEM200A, TMEM219, TMEM232, TMEM25, TMEM267, TMEM35B, TMEM51, TMEM59L, TMEM63C, TMEM8B, TMSB4X, TMTC1, TMTC2, TNC, TNFRSF11A, TNFRSF12A, TNIK, TNNI1, TNRC6B, TNS1, TNS3, TOB1, TOPBP1, TP53BP2, TP53I3, TP53INP1, TP73, TPM2, TPRA1, TPRG1, TPSD1, TPST1, TPT1, TRABD2A, TRAF5, TRAF7, TRAK1, TRAM2, TRAPPC9, TRHDE, TRIL, TRIM16, TRIM28, TRIM61, TRIM62, TRIM63, TRIO, TRMO, TRMT1, TRMT11, TRPC4, TRPC6, TRPM8, TRPS1, TSC22D1, TSPAN15, TSPAN9, TTC23, TTC28, TTC3, TTC6, TTC7A, TUBA1A, TUBB4B, TUBB6, TUBGCP5, TULP3, TUT7, TWIST2, TXK, TXN, TXNDC15, TXNDC5, TXNIP, TXNRD1, UBASH3A, UBC, UBE2E2, UBE2E3, UBE2J2, UBE2N, UBE2QL1, UBE2R2, UBE4B, UBN1, UBR1, UBTD2, UCHL1, UCHL5, UGCG, UGT2B4, UHRF2, ULK4, UNC13A, UNC13D, UNC5C, UNC93B1, UNCX, UPK2, UROC1, USH2A, USP11, USP13, USP24, USP3, USP38, USP48, USP6NL, UST, UTP25, VAC14, VAMP1, VASN, VASP, VCL, VEGFC, VEPH1, VEZT, VGLL3, VGLL4, VIM, VIPAS39, VKORC1, VMA12, VMP1, VPS13B, VPS13C, VPS29, VSIR, VSX2, VWA2, VWA8, WASF2, WBP1, WDFY2, WDR19, WDR27, WDR35, WDR54, WIPI2, WNK1, WNT5B, WNT6, WNT7B, WWC3, WWTR1, XAGE2, XCL1, XG, XRCC1, XRCC4, XRCC5, XYLB, XYLT1, XYLT2, YAF2, YBEY, YEATS2, YIPF4, YIPF6, YWHAH, ZBTB16, ZBTB17, ZBTB32, ZBTB35, ZBTB38, ZBTB40, ZBTB41, ZBTB43, ZBTB7C, ZC3H6, ZCCHC24, ZDBF2, ZDHHC17, ZDHHC21, ZDHHC7, ZEB1, ZEB2, ZFAT, ZFHX4, ZFP36L1, ZFP36L2, ZFPM2, ZFX, ZKSCAN8, ZMIZ1, ZMYM2, ZMYM4, ZNF107, ZNF143, ZNF280D, ZNF292, ZNF346, ZNF469, ZNF511, ZNF608, ZNF609, ZNF618, ZNF706, ZNF790, ZNF846, ZNHIT6, ZPLD1, ZRANB2, ZRSR2, ZSCAN29, ZSWIM5, ZSWIM6, ZXDA
